Source: Rummagene, which extracts columns of genes from supplementary tables. Genes are given as human symbols even where the study used another organism, and not in the table's order.

Genes (7): SFRP1 PTHLH NR4A3 NR4A2 IVL FGF7 PTGS2
Column: v1.xml-Table_1-Fold_Increase

Genes (7): THRA FGF13 MMP3 SOX9 FABP5 SYT14 PLA2G4A
Column: v1.xml-Table_2-Fold_Increase

Paper: PMC3196847
